Paper: PMC13544190
Gene lists read by software from the paper's tables and supplementary files (Rummagene). Names were converted to human gene symbols, whatever the organism studied; row order is not kept.

Column: v1.xml-Table_2-Gene_Symbol
Genes (6): DENND1A, GSE1, KCNK9, MYOM2, SHOC1, UGT2A3

Column: NIHMS2206799-supplement-Supplementary_Table_1.xlsx-Table_S1-Unnamed_4
Genes (92): ADAMTS10, AMTN, ARSG, BRD4, BRK1, C10orf90, CD74, CHID1, CLN8, COA7, CRACD, CRYBB2, CXXC5, DEDD, DEGS2, DLX1, DTL, EHMT2, EPS8L3, FBXO44, FCGBP, FCHO1, FLRT1, FMO1, FREM3, GAB2, GATAD2A, GET3, GRM6, HABP4, HIRA, HLTF, HNRNPH1, IFFO1, IFRD2, KCNAB2, KCNK9, KCNMB2, KLF12, KLHL10, KMT5A, LIMD1, LRRC73, LSM5, MLPH, MT1H, MUC16, MYLIP, MYO16, MYT1, NABP2, NAV3, NFASC, NHERF1, OSTC, OTOP2, OTOP3, PCDHB5, PGAP3, PLEKHB1, POLR3F, POU4F3, PRDM15, PRR3, PRRC2A, PTX4, PUS7, RAE1, RAP1GDS1, RPL23, RTBDN, SERPINH1, SHISAL1, SKAP2, SLC15A5, SLC19A1, SLC4A2, SNX6, SREBF2, SSTR3, TFPI2, TMIGD3, TNFRSF18, TRIM36, TTI2, UGT2A3, USP15, YPEL2, ZBTB22, ZNF331, ZNF620, ZPLD1

Column: NIHMS2206799-supplement-Supplementary_Table_2.xlsx-Table_S2-Unnamed_13
Genes (285): ABTB3, ADAMTS10, ADAMTS16, ADARB1, ADM, AFG2A, AGO2, AHCYL2, AHNAK2, AKAP1, ALPK1, ALPK2, ALS2, AMTN, ANKRD11, ANKRD17, ANKRD29, ANTXR1, ARHGAP26, ARHGEF10, ARSG, ASCL2, ATIC, ATP11A, ATP8B4, BET1L, BIRC6, BMERB1, BRD4, BRK1, C10orf90, C1orf21, CAPZB, CCDC146, CCDC57, CD34, CD44, CD74, CDH22, CDIP1, CDK6, CENPP, CHID1, CHLSN, CLN8, CMSS1, COA7, CPLX1, CRACD, CREB3L1, CRYBB2, CSRP1, CXXC5, CYRIB, DAGLB, DAPK2, DBT, DEDD, DEGS2, DENND1A, DLX1, DOCK6, DST, DTL, DZANK1, ECSCR, EHMT2, EIPR1, ELF1, ENO1, EPS8L3, FBXO2, FBXO44, FCGBP, FCHO1, FEZ2, FHIP1A, FILIP1L, FLI1, FLNB, FLRT1, FMO1, FREM3, FSTL3, FSTL4, GAB2, GALNT18, GALNT9, GANC, GATAD2A, GCSAML, GET3, GNGT1, GNL1, GOLGA3, GPR37L1, GPR39, GRM6, GSE1, HABP4, HDAC4, HIRA, HLTF, HNRNPH1, HSPB8, HTR1D, IFFO1, IFRD2, IGF2, INS-IGF2, JAZF1, JMJD1C, KANSL1, KAT6A, KCNAB2, KCNK9, KCNMB2, KDELR2, KIF26A, KLF12, KLHL10, KMT5A, LAG3, LBHD2, LIMD1, LOC124905948, LRPAP1, LRRC73, LRRFIP1, LSM5, MACROD1, MALL, MAST1, MATK, MEGF10, METTL16, MFAP4, MGLL, MLF2, MLPH, MPV17L, MPV17L-BMERB1, MT1G, MT1H, MUC16, MYLIP, MYO16, MYO5B, MYOM2, MYT1, NABP2, NAV3, NCOR2, NFASC, NHERF1, NIT1, NMB, NRP1, NT5C3B, NUCB2, NUP93, NXN, OLFM1, OR2C3, OSTC, OTOP2, OTOP3, PABPC4, PACSIN3, PCDHB5, PDGFRB, PGAP3, PGCKA1, PIEZO1, PIP4K2A, PLD1, PLEKHB1, PODXL2, POLE2, POLR1C, POLR3F, POU4F3, PPP2R2C, PPT2, PRDM15, PREX1, PRKCA, PRR3, PRRC2A, PRRT1, PSMD5, PTK2, PTMS, PTPRG, PTPRJ, PTX4, PUS7, RAE1, RAP1A, RAP1GDS1, RAPGEF1, RBFOX3, RELL1, RIC8A, RIMS2, RNASET2, RNF150, RNF41, RPL23, RTBDN, RYR1, SBF2, SCAP, SCN3B, SELENOH, SEPTIN8, SERPINH1, SETX, SF3B3, SGMS2, SHISAL1, SHOC1, SKAP2, SLC12A7, SLC15A5, SLC19A1, SLC26A11, SLC27A2, SLC29A3, SLC2A14, SLC35D4, SLC35E2B, SLC35F1, SLC4A2, SLC9A8, SNX6, SORBS2, SOX21, SP110, SPTSSB, SREBF2, SSTR3, ST7, STPG2, STXBP5, SUGP2, TAFA2, TAPBP, TEAD1, TELO2, TFPI2, TIPIN, TMEM178B, TMEM61, TMEM87A, TMIGD3, TMX2, TNFRSF18, TRIM36, TRIR, TSC22D1, TTI2, UBE2D3, UGT2A3, URB1, USH1G, USP15, VGLL4, VPS28, VRK1, WBP1L, WBP4, WDR73, WIPI2, WWC1, XKR4, YPEL2, ZBTB21, ZBTB22, ZNF331, ZNF407, ZNF462, ZNF575, ZNF620, ZPLD1
